Paper: PMC10329331
Gene lists read by software from the paper's tables and supplementary files (Rummagene). Names were converted to human gene symbols, whatever the organism studied; row order is not kept.

Column: 12943_2023_1803_MOESM1_ESM.pdf-2-Gene_name
Caption: mouse. To be able to capture the proteomes from two well-characterized BCP-ALL PDX models, ALL-**1**  Additional file 1: Supplemental Table 1. PDX Patient data. Supplemental Table 2. LRC vs. Non-LRC proteome. Supplemental Table 3. Surface molecules library genes. Supplemental Table 4. sgRNA oligo sequences. Supplemental Table 5. NGS PCR primers. Supplemental Table 6. Gini indices – ALL-199 BM & SPL samples. Supplemental Table 7. Gini indices – Sublibrary plasmid & ALL-265 BM & SPL samples. Supplemental Table 8. SEM ADAM10 KO proteome. Supplemental Table 9. NALM-6 & SEM secretome. Supplemental Table 10. PDX transcriptome. Supplemental Table 11. PDX proteome - significant genes. Supplemental Table 12. Competitive LDTA. Supplemental Figure S1. Ultra-sensitive diaPASEF proteome workflow and proteomic characterization of slow-cycling PDX ALL cells. Supplemental Figure 2. Quality controls for generating Split-Cas9-transgenic PDX models. Supplemental Figure S3. Quality controls for generating CRISPR-Cas9 library-transgenic PDX models. Supplemental Figure S4. Nested PCR. Supplemental Figure S5. Quality controls for the in vivo CRISPR dropout screens. Supplemental Figure S6. Dropouts of the in vivo CRISPR screens in PDX ALL samples. Supplemental Figure S7. In vivo competitive validation assay. Supplemental Figure S8. Quality controls for in vivo validation assays for CXCR4 and ITGB1. Supplemental Figure S9. ADAM10 expression in tumor cells and their impact on patient survival. Supplemental Figure S10. ADAM10 in vivo validation assay. Supplemental Figure S11. ADAM10 reconstitution in HEK293T cells. Supplemental Figure S12. Pathway enrichment results of ADAM10 KO proteome analyses in SEM cells. Supplemental Figure S13. Secretome analysis of ADAM10 KO cells. Supplemental Figure S14. ADAM10 KO transcriptome and proteome analyses in ALL PDX cells. Supplemental Figure S15. Quality controls for experiments on cell cycle and apoptosis. Supplemental Figure S16. Quality controls and raw data for Figure 6BC. Supplemental Figure S17. ADAM10 inhibits colony formation in PDX AML cells in vitro. Supplemental Figure S18. ADAM10 KO increases the anti-leukemia efficacy of AraC and cyclo in vivo. Supplemental Figure S19. ADAM10 KO increases the anti-leukemia efficacy of AraC, Daunorubicin and Doxorubicin in vitro
Genes (50): ABCA1, ADAM10, ADAM19, ADAM8, ADGRE5, ALCAM, ANTXR1, BSG, CADM4, CD163, CD37, CD44, CD53, CD68, CD69, CD70, CD79A, CD81, CDH13, CDH5, CDH6, CEACAM6, CNNM4, CSF1R, CXCR4, EMP1, F11R, F2RL3, FMOD, FN1, GPR183, HCST, HLA-DQB1, HLA-E, HSPG2, IGF2, IGFALS, IGFBP2, IGFBP3, IGFBP4, IGSF3, IL10, IL1R2, ITGA5, ITGB1, ITGB2, ITM2C, KCNN4, KIT, KRT1

Column: 12943_2023_1803_MOESM1_ESM.pdf-8-ELOF1
Genes (40): AAR2, ADD1, ALG6, CCDC88B, CNOT1, E2F8, EHMT2, ESYT2, FAM221A, FAM234B, FCRLA, GRID2IP, GTPBP10, HACL2, HCFC1, HLA-C, HLA-DQB1, MED19, MRPL42, NBAS, PGP, PHF1, PLEKHG3, PSMB9, RALGAPB, RCCD1, RIMOC1, SBNO1, SH3PXD2B, SHTN1, SLC39A7, TAPBP, TARS3, TMEM223, TRAPPC13, TSPAN14, UBA6, VWA8, WDR91, ZC3H12D

Column: 12943_2023_1803_MOESM1_ESM.pdf-9-Gene_names
Genes (41): ACTN4, ADAM10, AK2, AMACR, AP2B1, APOC3, APP, ARPC2, B2M, CD44, CLIC1, CLSTN1, COCH, EEF1G, FLT3, FN1, GALNT2, GDI2, HNRNPH1, LTF, MST1, MYL6, PDIA3, PGD, PSAP, PSMA6, PTMA, QSOX1, RAN, RCN3, RCSD1, RPL14, RPL17, RPS3A, SLC3A2, SPARC, TGFBI, THBS4, UBE2I, XPO1, XRCC6

Column: 12943_2023_1803_MOESM1_ESM.pdf-10-Unnamed_0
Genes (37): ABCA2, ATP13A1, C17orf75, C1QTNF4, CDKN2A, CPPED1, DDIAS, DENND2A, DOP1A, EFNA1, ELFN2, FIRRM, GAS2L3, GGA1, GPR132, GPSM1, GSTCD, GTF2E2, H3-5, JAM2, KIAA1549, LOC102723996, MTERF1, NOTCH1, PIGM, PSTK, REEP4, RWDD2B, SCARF2, SMARCE1, SPOCK2, STOX1, TMEM14A, TMEM254, TSTD1, TSTD2, UPK1B

Column: 12943_2023_1803_MOESM1_ESM.pdf-11-TMED7_TMED7-TICAM2
Genes (39): ADAM10, AP3B1, AP3D1, ARPC2, ATP1A3, CHD1, CHEK1, CNOT1, COXFA4, CYB561D2, DDX3X, DNM1L, GTPBP1, GTPBP10, IMPA2, KIF2A, KPNA4, MAN2B1, NBAS, NOP56, NUP42, OGT, PDLIM1, PES1, PGP, PLSCR1, PLXNB2, POLR1C, PSMA7, RNASET2, RTCA, SBNO1, SURF4, TCERG1, TOR1A, TXNDC9, U2SURP, UBE2C, UQCRQ
